Gene lists read by software from the paper's tables and supplementary files (Rummagene). Names were converted to human gene symbols, whatever the organism studied; row order is not kept.

Genes (6): CD14, CD163, FCGR3B, FOXP3, HAVCR2, ITGAE
Column: v1.xml-Table_2-Cell_Marker

Paper: PMC12133412
